Paper: PMC4225223
Gene lists read by software from the paper's tables and supplementary files (Rummagene). Names were converted to human gene symbols, whatever the organism studied; row order is not kept.

Column: cddis2014375x2.xls-Sheet1-Symbol
Caption: Click here for additional data file
Genes (1427): A1BG, AARS1, ABCB1, ABCB9, ABCC4, ABCD2, ABCG5, ABTB2, ABTB3, ACOXL, ACP2, ACSL3, ACSL6, ACTN1, ACTR8, ACVR1C, ACY3, ADA, ADAD1, ADAMDEC1, ADAMTS1, ADAMTS2, ADAMTS4, ADAMTSL4, ADAR, ADGRE1, ADORA3, ADRB2, AGAP3, AGER, AICDA, AIFM2, AK5, AKAP4, ALDH1B1, ALDH1L2, ALDH8A1, ALG1, ALG3, ALG6, ALK, ALKBH8, ALOX15B, ALS2CL, AMACR, AMDHD1, AMIGO1, AMIGO3, ANG, ANGPT1, ANKLE1, ANKRD34A, ANLN, ANXA10, ANXA3, AP2B1, AP3S2, AP4E1, APLP1, APOBR, APOD, APOL2, APOL4, APOL6, APOLD1, APPBP2, AQP1, AQP3, AQP7, ARHGAP11A, ARHGAP18, ARHGAP20, ARHGAP22, ARHGAP23, ARHGAP32, ARHGEF10, ARHGEF10L, ARHGEF26, ARHGEF3, ARL4A, ARMCX2, ARSD, ARSK, ASB12, ASCC1, ASF1B, ASH2L, ASIC1, ASIC4, ASPM, ATP23, ATP5PF, ATP6V1A, ATP8A1, ATP8B2, ATRNL1, ATXN7L1, AURKB, AUTS2, AVIL, B3GALT5, BAALC, BAG3, BAG4, BAMBI, BATF2, BBC3, BCL2L1, BCL2L10, BCL2L13, BCL2L14, BEST1, BET1L, BEX3, BFSP2, BHLHA15, BHLHE41, BICDL1, BIK, BIRC3, BIRC5, BLK, BMAL2, BMP2K, BMP6, BNC2, BOC, BPNT2, BRCA1, BRCA2, BSN, BTG2, BTG3, BTLA, BTN1A1, BTNL9, BUB1, BUB1B, C1GALT1C1, C1QB, C1QC, C1QL3, CA13, CA4, CA6, CA8, CACNA1D, CACNA1G, CACNA1I, CACNG1, CALU, CAMK2N1, CAMTA1, CAPN2, CAPN7, CAPNS2, CARD6, CARF, CARMIL1, CASP10, CASP2, CASP6, CATSPER2, CAV1, CAV3, CAVIN2, CBLN2, CBR1, CCDC6, CCL25, CCNA2, CCNB2, CCNC, CCND3, CCNE2, CCR1, CCR2, CCR5, CCR8, CD163, CD1C, CD24, CD244, CD247, CD300E, CD38, CD40LG, CD5, CD6, CD7, CD86, CDADC1, CDC20, CDC25A, CDC25C, CDC42, CDC42EP4, CDC42SE1, CDC45, CDC50A, CDC50B, CDC6, CDCA2, CDCA5, CDCA8, CDH1, CDHR1, CDK13, CDK5R1, CDKN1A, CDKN2A, CDKN2B, CDKN2C, CDKN3, CDRT4, CDS1, CDT1, CEBPA, CELF4, CEMIP2, CENPA, CENPF, CENPI, CENPU, CEP55, CERKL, CERS3, CERS6, CFHR3, CFLAR, CH25H, CHEK1, CHL1, CHODL, CHRM5, CHRNA2, CHRNA5, CHRNB1, CHST12, CHST15, CHST2, CHST6, CHST7, CISH, CIT, CITED1, CKB, CKMT1A, CKMT2, CLC, CLCF1, CLDN2, CLDN23, CLEC10A, CLEC3B, CLEC4G, CLIC3, CLIP3, CLN6, CLN8, CLPTM1L, CLSPN, CMTM5, CNIH3, CNN3, CNOT9, CNR1, CNTN5, COL1A2, COL24A1, COL6A1, COL9A2, COLQ, COPB2, COPG1, CORO1C, CPA3, CPEB3, CPLX4, CPNE8, CPSF2, CPT2, CREB3L2, CREB5, CRIM1, CRIP2, CSAG1, CSF3R, CTNND1, CTSB, CTSW, CUBN, CUZD1, CXCL10, CXCL16, CYB5R2, CYCS, CYP1B1, CYP2J2, CYP2S1, CYTL1, CYYR1, DAND5, DARS2, DAZAP1, DBNDD1, DCAF12, DCAF4, DCAF4L2, DCAF7, DCBLD1, DDIT3, DDN, DDR2, DEFB116, DENND2C, DEPDC1B, DERL3, DGAT2, DGKE, DHCR24, DHRS3, DHX58, DIAPH3, DIP2C, DISP1, DLEU7, DLG2, DLG4, DLGAP5, DMC1, DMRTA2, DNAH12, DNAH7, DNAH8, DNAJA4, DNAJB1, DNAJC11, DOCK5, DOCK9, DOK2, DOLK, DOP1A, DPAGT1, DPF3, DPRX, DRC10, DSCC1, DSTN, DTL, DTX3L, DUSP3, DUSP8, DUXA, DYNC2H1, DYRK3, DYRK4, E2F2, E2F3, E2F6, E2F7, E2F8, EARS2, ECT2, EDA2R, EDEM1, EFHC2, EFNB2, EGR3, EHBP1L1, EHD3, EHD4, EIF2AK2, ELAC1, ELL2, ELOA, ELOVL3, ELOVL6, ELP3, EME1, EML1, EML2, EML5, ENHO, ENO2, ENPP3, ENPP6, ENTPD5, ENTPD7, EPDR1, EPHA3, EPHA4, EPHB1, EPHX3, EPRS1, EPSTI1, ERC1, ERCC4, ERGIC1, ERI2, ERRFI1, ESCO2, ESPL1, ETS1, ETV3, ETV7, EXO1, EXOC3L2, EYA2, F2RL2, FAABTP, FADS1, FADS2, FAM234A, FANCF, FAR2, FBLN1, FBLN2, FBN3, FBXL17, FBXO16, FBXO28, FBXO39, FBXO5, FBXO6, FBXW10, FCER1A, FCGR3A, FCGR3B, FCHO2, FCRL4, FCRL5, FCRLB, FDX1, FEZ1, FFAR3, FGD4, FGF11, FGF14, FGF21, FGFR2, FHL2, FKBP5, FKBP7, FLCN, FLRT2, FLT1, FLT3, FMO5, FN1, FNDC3B, FOS, FOSB, FOSL2, FOXM1, FOXO3, FOXP3, FOXRED1, FPGT, FPR2, FRMD3, FRMD4B, FRZB, FUCA1, FUT5, G0S2, G6PC2, GAB1, GABRG2, GADD45G, GAL3ST4, GALM, GALNT14, GART, GAS6, GAS7, GATA2, GBA1, GBP6, GCLC, GCM2, GCNT1, GCSAM, GDA, GEM, GFI1, GFI1B, GFRA2, GINS2, GINS4, GLCCI1, GLDC, GLDN, GLO1, GLRA3, GLRX, GLS, GLS2, GLYATL1, GMPPA, GMPPB, GMPR, GNA15, GNAZ, GNB4, GNG11, GNG3, GNG8, GNLY, GNPTAB, GNS, GOLGA4, GOLPH3, GOLPH3L, GPC2, GPHA2, GPNMB, GPR137B, GPR148, GPR162, GPR180, GPR42, GPR68, GPR83, GRAMD1C, GREM1, GRHL1, GRIK2, GRIN1, GSG1, GSTM1, GTF2A1, GTSE1, H1-4, H2AC13, H2AC15, H2AC17, H2AC21, H2AC4, H2AC7, H2BC21, H2BC26, H2BC3, H2BC5, H3-4, H3C1, H3C10, H3C11, H3C12, H3C14, H3C15, H3C2, H3C3, H3C7, H3C8, H4C1, H4C12, H4C13, H4C14, H4C15, H4C16, H4C2, H4C4, H4C5, H4C6, H4C9, H6PD, HABP2, HACD4, HASPIN, HBA1, HBA2, HBB, HBEGF, HDC, HDX, HEATR3, HECW2, HERC5, HERC6, HES1, HES6, HFE, HHAT, HIC2, HILPDA, HKDC1, HLA-DOB, HLA-DQA2, HM13, HMCN2, HMGCLL1, HMMR, HOXB6, HOXB7, HOXB9, HPDL, HRH2, HS3ST1, HSD17B12, HSD17B4, HSP90B1, HSPA4, HTR3E, HTR4, HYOU1, ICMT, ID1, ID2, ID3, IFI27, IFI35, IFI44, IFI44L, IFI6, IFIT1, IFIT2, IFIT3, IFITM1, IFNAR1, IFNLR1, IFNW1, IFT54, IFT74, IGF1, IGF2BP3, IGFBP4, IGSF9, IL12B, IL13RA1, IL1R2, IL20RB, IL31RA, IL3RA, IL5RA, IL6, IL6R, ILDR1, INCENP, ING2, INPP1, INPP4A, INPP5B, INSR, INTS6, IPCEF1, IPMK, IPO13, IQGAP3, IRAK3, IRF2, IRF7, IRS1, ISG15, ITGA5, ITGA8, ITGB3, ITGB5, ITM2C, ITPR1, JADE1, JADE3, JAG1, JAK3, JAM2, JAML, JMJD6, JRK, JUN, JUND, JUP, KATNAL1, KCNA3, KCNAB1, KCNG1, KCNH2, KCNK10, KCNK2, KCNK6, KCNMA1, KCNN3, KCTD14, KCTD3, KDELR2, KDM4D, KDM8, KEL, KHDRBS3, KHSRP, KIF11, KIF13A, KIF14, KIF20A, KIF23, KIF2C, KIF4A, KIFC1, KLF11, KLF4, KLF7, KLHL14, KLK1, KLK2, KLRB1, KLRC1, KLRC2, KLRC3, KMT5C, KNDC1, KNL1, KREMEN2, KRT19, KRT2, KRT72, KRT73, KRT77, KRTAP19-3, KRTAP4-1, KRTAP5-4, KRTAP5-7, KRTAP5-8, LAMA4, LAMA5, LAMP2, LAMP3, LAP3, LAT, LCK, LDLR, LECT2, LGALS3BP, LHFPL3, LHFPL6, LILRB4, LIN9, LMAN1, LMAN1L, LMNB1, LMNB2, LMTK1, LONRF1, LOXL2, LPAR5, LPAR6, LPL, LRRC17, LRRC20, LRRC3, LRRN3, LTF, LY6E, MAD2L1, MAF, MAFG, MAGEB6B, MAGEC3, MAGEH1, MALL, MAN1A1, MAN1A2, MAN1C1, MANEA, MANF, MAP10, MAP1LC3A, MAP2, MAP2K6, MAP3K13, MAP3K15, MAP4, MAP4K3, MAP6, MAP7, MAPK13, MARVELD3, MAT2B, MATK, MBOAT1, MCF2, MCM10, MCM2, MCM3, MCM4, MCOLN2, MCOLN3, MCTP2, MDM4, MED18, MED22, MEGF6, MELK, MEST, MFAP3, MFSD1, MGLL, MID2, MIDN, MINPP1, MIXL1, MKI67, MLF1, MLLT6, MMP24, MMP8, MMRN1, MND1, MOBP, MOCS3, MORN3, MOSPD1, MOXD1, MPZL2, MR1, MRAP, MRAS, MREG, MRPL42, MRPL44, MRPS27, MS4A4A, MTHFS, MTMR11, MTUS1, MUC1, MX1, MX2, MXD1, MYB, MYH15, MYL4, MYO18A, MYO3A, MYO7B, MYOM1, MYOM2, N4BP1, N4BP3, NAA16, NAALADL2, NACA, NALCN, NAV1, NBPF9, NCAPH, NCK2, NCR3, NDC1, NDC80, NDFIP2, NDOR1, NECTIN2, NEDD9, NEIL2, NEIL3, NEK1, NEK2, NETO1, NEXN, NF1, NFASC, NFIX, NFKBID, NFKBIE, NGLY1, NHLRC1, NICN1, NKX2-2, NLGN2, NLGN4X, NLK, NLRP12, NLRP6, NME5, NME8, NMUR1, NNMT, NOL3, NOLC1, NOSTRIN, NOTCH2, NR1I2, NR1I3, NR4A1, NRIP3, NRP1, NT5DC2, NUDT10, NUDT11, NUDT12, NUDT18, NUF2, NUFIP1, NUMBL, NUP58, NUSAP1, NXT1, OAF, OAS1, OAS2, OAS3, OASL, OCLN, ODF1, OGDH, OGFOD1, OGN, OIT3, OMD, OR6A2, OR6N1, ORC1, ORC5, OSM, OSTN, OTOF, OVGP1, OXCT2, OXT, OXTR, P2RX7, P2RY12, P2RY2, PACSIN2, PAM, PAQR7, PARD3B, PARM1, PARP1, PARP11, PARP12, PARP14, PARP15, PARP4, PARP9, PAX2, PBK, PCDH17, PCDHB13, PCDHB9, PCDHGA10, PCNA, PCTP, PDC, PDCD1LG2, PDE1B, PDE3B, PDE4C, PDE4D, PDIA4, PDIA5, PDK4, PDLIM7, PDPR, PDZD4, PEG10, PER1, PER3, PES1, PEX5L, PF4, PF4V1, PFKFB2, PGAP1, PGM5, PHF13, PHF6, PHKA1, PI15, PI16, PI4K2A, PIGK, PIGM, PIGQ, PIK3AP1, PIK3CG, PIK3R3, PIK3R5, PIM1, PIR, PKD2, PKMYT1, PKP4, PLA2G1B, PLA2G2D, PLAC8L1, PLB1, PLCXD2, PLEKHA5, PLEKHA7, PLEKHH1, PLG, PLOD2, PLPP2, PLSCR1, PLSCR2, PLSCR5, PLXDC1, PLXNB2, PML, PNMA2, PNPO, POFUT3, POGLUT3, POGZ, POLD3, POLE2, POLQ, POLR1A, POM121L2, POPDC1, POU4F1, PPARG, PPBP, PPFIBP1, PPIL1, PPM1K, PPP1R15A, PPP1R3B, PPP1R3D, PPP2R1A, PPP6R2, PRDM1, PRDM15, PRDX4, PRIMA1, PRKAR2B, PRKCQ, PRKD1, PRKN, PRMT6, PROK2, PRUNE2, PSAT1, PSD3, PSMA8, PSME3, PTAFR, PTCD2, PTCHD1, PTGDS, PTGR1, PTPN18, PTPN20, PTPN9, PTPRE, PTPRJ, PTRH2, PTS, PTX3, PUDP, PUS7, PXK, PYCR1, PYDC1, PYY, QRSL1, QSOX1, RAB15, RAB19, RAB20, RAB26, RAB3C, RAB6B, RABGAP1L, RAD51, RAD51AP1, RANBP3, RAPGEF5, RARRES1, RASL10A, RBMS2, RC3H1, RCAN1, RCC2, REC8, REEP3, RFC3, RFT1, RGL1, RGN, RGP1, RGS13, RGS20, RGS5, RHCE, RHCG, RHD, RHOBTB1, RHOBTB3, RNASE1, RNASE6, RND2, RNF180, RNGTT, ROBO2, RPE65, RPH3A, RPN1, RPN2, RRBP1, RRM2, RSAD2, RSPH4A, RTL5, RTP4, RWDD2A, RXRA, SACS, SAMD4A, SAMD9, SAR1B, SARDH, SART3, SAXO6, SCAMP5, SCARB2, SCD, SCD5, SCFD2, SCG5, SCML1, SCML4, SCPEP1, SCRG1, SDC1, SDC3, SDF2L1, SDS, SEC14L2, SEC22B, SEC24A, SEC24D, SEC61A1, SEC62, SELENOP, SEMA3D, SEMA3G, SEMA4A, SEMA4C, SEMA5B, SERPINB12, SERPINE2, SERTAD3, SESN1, SETMAR, SFRP1, SFT2D3, SGK2, SGO2, SGPP2, SGSM1, SGTB, SH2D4A, SH3BP2, SH3RF1, SHCBP1, SHE, SHPK, SIAE, SIGLEC1, SIN3A, SIRPB1, SIRPG, SIRT4, SKIL, SLA2, SLAMF7, SLC10A4, SLC10A5, SLC12A8, SLC12A9, SLC1A3, SLC1A4, SLC25A10, SLC25A15, SLC25A24, SLC26A3, SLC27A2, SLC2A14, SLC2A3, SLC2A5, SLC33A1, SLC34A3, SLC35A1, SLC37A4, SLC38A5, SLC39A14, SLC39A9, SLC43A3, SLC44A1, SLC6A12, SLC7A1, SLC7A11, SLC7A7, SLCO4A1, SLCO5A1, SLFN12, SLFN13, SLFN5, SLN, SMAD7, SMC2, SMPD3, SMPDL3A, SMPDL3B, SNAI1, SNAI3, SNAP29, SNAPC3, SNCA, SND1, SNX1, SNX20, SOCS1, SOCS2, SOCS3, SON, SOX7, SPAG4, SPAG5, SPARC, SPATA18, SPATA2, SPATA22, SPATA6, SPATS2L, SPC24, SPC25, SPCS3, SPINK5, SPOCK2, SPRY2, SPRYD4, SPSB1, SPTB, SRGAP2, SRPRB, SRR, SRSF12, SSR3, ST14, ST7L, STAG3, STAP2, STAT1, STAT2, STBD1, STIL, STOML1, STRADB, STT3A, SUDS3, SULF2, SUMF2, SURF4, SUSD1, SUSD5, SV2B, SVEP1, SYN1, SYNGR3, SYNPO2L, SYT17, TAF13, TAF4B, TAGLN3, TANC1, TBC1D22B, TBCD, TBL2, TBXA2R, TBXAS1, TC2N, TCEA3, TCF19, TCF7L1, TCFL5, TCN2, TCP11L2, TENM1, TERT, TFCP2L1, TFDP3, TFEB, TFPI, TGFBI, TGFBR1, THRB, TIAM1, TIGD2, TIMP2, TIMP3, TK1, TLCD4, TLE1, TLE2, TLE4, TLR7, TMC3, TMCC3, TMEM119, TMEM140, TMEM45A, TMPO, TMPRSS11E, TMT1A, TMT1B, TNF, TNFAIP8, TNFRSF10B, TNFRSF17, TNFRSF19, TNFRSF9, TNFSF10, TNFSF11, TNFSF13B, TNFSF15, TNFSF4, TNFSF8, TNFSF9, TNN, TNNC2, TOM1L2, TOP2A, TOX, TP53INP1, TP53INP2, TPM3, TPPP3, TPST1, TPX2, TRA, TRADD, TRAF7, TRAK2, TRAM2, TRANK1, TRAPPC8, TREML1, TREML2, TRIM14, TRIM2, TRIM22, TRIM25, TRIM46, TRIM5, TRIM6, TRIP13, TRIP6, TROAP, TRPC4, TRPM3, TSHR, TSHZ3, TST, TTC12, TTK, TTLL11, TUBB1, TUBB2A, TUFT1, TULP2, TWIST1, TWNK, TXNDC5, TYMS, UACA, UBASH3B, UBE2C, UCHL1, UGDH, UGGT2, UHRF1, UNC93B1, UNG, USP18, USP50, UTP14C, UTS2B, VANGL1, VARS2, VCAN, VDR, VEPH1, VIL1, VKORC1L1, VMAC, VPS13B, VPS39, VRK2, VSIG4, WARS1, WDR17, WDR27, WDR87, WDSUB1, WEE1, WFS1, WHRN, WNK3, WNT16, WNT3, WNT5B, WNT7A, WWC3, XAF1, XAGE3, XBP1, XIRP2, XRCC2, YAP1, YBX3, YIPF2, YY2, ZBP1, ZBTB16, ZHX3, ZIK1, ZKSCAN7, ZMYND12, ZMYND8, ZNF112, ZNF132, ZNF229, ZNF334, ZNF501, ZWINT
